Source: Rummagene, which extracts columns of genes from supplementary tables. Genes are given as human symbols even where the study used another organism, and not in the table's order.

Genes (329): ABITRAM, ACADVL, ADGRG1, ADGRG7, AGRN, AIPL1, AKAP6, ALDH1A2, ALOX5, ANAPC2, ANGPTL3, ANKRD6, APOBEC1, AQP1, AR, ARC, ARHGDIA, ASB4, ATF5, ATP6V1F, ATRAID, ATRN, AURKA, B3GAT3, BAG4, BAG5, BAP1, BDKRB1, BDKRB2, BDNF, BMP7, BMPR2, C3AR1, CACNA1I, CALCR, CALM1, CAMK1D, CARD8, CARTPT, CATSPER4, CBR4, CCDC136, CCL19, CCL7, CCNB1IP1, CD244, CD274, CD36, CDK1, CDY1B, CHMP5, CITED1, CNOT6, COPS3, COX8C, CPTP, CX3CL1, CXXC1, DEFB128, DGKI, DNM3, DOCK5, DYRK3, EFL1, EIF2B5, ELOVL5, ERC1, EREG, EXO1, EXOSC3, FA2H, FASLG, FBXO10, FBXO5, FBXW4, FBXW7, FCGR2B, FKBP1A, FOXC1, FOXO3, FXN, FXYD6, GAB1, GABRB2, GABRR1, GAP43, GARNL3, GBGT1, GCK, GHRL, GPD1L, GPLD1, GPR149, GRIK5, GRM5, GZMA, H1-1, H4C13, HDAC7, HELLS, HIP1, HIPK2, HNF1B, HOXA10, HOXA11, HOXA3, HOXC13, HPN, HSPBP1, HTR2B, HUS1, ICAM1, IFNA13, IFNB1, IFNGR2, IGL, IL6, ITGA4, ITGB1, ITSN1, KCNE5, KCNJ11, KCNQ4, KDM1A, KDM2B, KLK3, KRT20, KRT8, KRTAP3-1, LAIR1, LARS1, LAX1, LDLR, LDOC1, LEPR, LGALS3, LGALS9, LGMN, LGR4, LHFPL4, LHX1, LHX2, LIFR, LIG4, LIMA1, LIPE, LOXL3, LRIT3, LRP1, LRRC32, MAPK6, MAPK7, MAPRE3, MDGA1, MED1, MELTF, MRTO4, MST1R, MT-ATP6, MTF2, MTM1, MTNR1A, MYCN, MYH14, MYT1L, NCS1, NCSTN, NDFIP1, NEDD4L, NEFL, NF1, NF2, NFKBIZ, NKX2-1, NLGN4X, NLRC5, NLRP12, NODAL, NPC1, NPY, NT5C1A, NTMT1, NVL, OGN, OGT, OPRK1, OR10A2, OR2G6, OR6J1, OTUB1, OXTR, P2RX3, P2RY12, P2RY6, PAIP2, PAK1, PCBP2, PDPK1, PDPR, PEX13, PFAS, PI4K2B, PIK3CB, PIK3CD, PITX3, PLCB1, PLG, PLK1, PNP, PPARA, PPP1R14C, PPP2R1A, PRCP, PRKAA1, PRKCE, PSMD12, PSMD2, PSMD9, PTBP3, PTEN, PTGER1, PTGR1, PTPRC, PUM1, PYGM, RAB33B, RAB4B, RANBP17, REST, RET, RFPL1, RGS2, RHOB, RIMS1, RIOK3, RIPK2, RLN1, RNASE3, RPL11, RPL36A, RRAGC, SAFB, SALL3, SAMD4B, SCAP, SCN2A, SDC1, SEC16B, SEMA3B, SEMA5A, SEPSECS, SERBP1, SERPINA9, SERPINB13, SERPINB2, SESN2, SFPQ, SFTPA2, SGCD, SH3BP1, SHH, SIT1, SLC22A1, SLC5A4, SMAD4, SMAD7, SOX10, SOX2, SPAST, SPHK1, SPIDR, SRC, SRF, SS18L1, STARD5, STING1, STOX2, STXBP4, SULT2B1, SUMO1, TAC4, TAF1, TBC1D23, TCIM, TDP2, TENM3, TFDP2, TGFBR3, TIAM1, TMEM237, TMSB4Y, TNFAIP3, TNFRSF11A, TNFRSF14, TNFSF14, TNFSF4, TNPO1, TP73, TRAF6, TRIM67, TRPC4, TRPC6, TRPT1, TRPV5, TSC1, TUBG1, UBASH3B, UBB, UBE2K, UBE2V1, UNC45A, UPB1, UQCRB, USP1, USP17L2, USP29, UXT, VAMP8, VANGL2, VEGFA, VPS13C, VSX1, WDR75, XK, XRN1, YWHAG, ZBTB7A, ZNF423, ZSWIM8
Column: bt-30-1-98-supple2.xlsx-GO_BP-Unnamed_410

Genes (323): ABCF1, ACAP2, ACAT1, ADGRA2, ADNP, AGRN, AJUBA, AKAP5, APCS, APOD, ARFGAP2, ARHGAP26, ARHGDIA, ARHGDIB, ARHGEF15, ARHGEF28, ARL6, ATAD2, ATOX1, ATP11A, ATP5F1A, AURKC, AUTS2, AVPR1A, B4GALT1, BACE1, BAG3, BATF3, BDKRB2, BIN3, BIRC2, BRSK1, BST1, C4BPB, CACNA1H, CALD1, CAMK4, CAND1, CAPRIN2, CCL20, CCL28, CCN3, CCR2, CD244, CD58, CDC16, CENPS, CFAP69, CORO1B, CPLANE1, CPTP, CRB1, CSNK1G1, CXCL9, DAZ3, DDX60, DEFB130A, DGKD, EEF2K, EIF2S2, ELAPOR1, ELL, EMC6, ERCC3, FADD, FADS1, FBXO4, FBXO9, FGD2, FLT1, FLT4, FOXC2, FOXM1, FOXP3, FOXQ1, FRK, FXYD5, FYN, GABRB3, GABRR2, GC, GHRL, GLP2R, GPIHBP1, GPR55, GPR68, GPSM2, GRHL3, GSTM2, H1-0, H4C14, HAUS6, HCCS, HERPUD1, HESX1, HHEX, HIPK2, HMGCL, HOXB1, HOXB7, HOXD11, HPX, HSD17B8, HTR2C, HYAL1, IDH3B, IFI16, IFITM5, IFNA14, IFNW1, IGLL1, IHH, IL18RAP, IL20, IL4R, IL6R, IRF8, IRGM, ITGA1, ITGB1, ITGB2, IVD, KAT2A, KCNIP2, KCNIP4, KCNMB1, KCTD14, KHK, KLHL22, KLK6, KRIT1, KRTAP3-2, LATS1, LDB1, LGALS3, LHX1, LIF, LIG4, LOX, LRP2, LY96, MAP1LC3A, MAP2K1, MAP3K12, MAP3K13, MBL2, MCU, METRN, MRPS2, MSH6, MSN, MT-ATP8, MTCL3, MUC5B, MYBL1, NCBP1, NDRG2, NECAB2, NEDD4, NF2, NFKBID, NGF, NIBAN2, NKX2-1, NLGN2, NLRC4, NLRP1, NOL9, NOS2, NPHP1, NPM1, NR1D2, NR1H2, NR2E1, NUB1, NUP155, NUP62, OGT, OLAH, OPHN1, OPRL1, OR10AC1, OR8U8, P2RX1, P2RX3, P2RX4, PAK6, PANK4, PANX1, PARP10, PCNT, PDE2A, PDGFA, PDGFRA, PDZD11, PEBP1, PECAM1, PEX14, PFKFB3, PHLDA1, PIAS4, PIK3CD, PIK3R1, PIWIL2, PKDCC, PLAGL2, PLEK, PMAIP1, PPCDC, PPM1E, PPP1R15A, PPP1R9B, PPP2R3B, PRELID1, PRKAA1, PRKACA, PRPF19, PSMD13, PSMD3, PTEN, PTGER2, PTPN22, PYCARD, PYGO2, RAB14, RAB21, RAB3GAP1, RANBP2, RBM26, RBM4B, REG3A, RFLNB, RGS4, RHOG, RHOH, RIOK2, RIPK2, RLN2, RNF121, RNF4, ROCK1, RPL12, RPLP0, RYR1, S100A6, SARM1, SCARB1, SCN2B, SDC1, SDC4, SDCBP, SDF2L1, SEMA4C, SEMA6D, SERPIND1, SERPINF1, SERPINI2, SESN2, SFRP1, SGCG, SH3RF1, SHC1, SHH, SIAH1, SIRT2, SIX3, SLA2, SLC30A5, SLC5A5, SMAD6, SMURF1, SNAI2, SOX3, SOX8, SPP1, SPTA1, SSH3, STC1, STOML2, STRA8, STX11, SULT1E1, SYT10, SYT12, TAC4, TACR3, TBC1D30, TBXA2R, TCF7L2, TESC, TH, TIAM2, TMIGD1, TNFRSF1A, TNFRSF21, TNFSF9, TOMM7, TPR, TPX2, TRIM27, TRPC5, TRPM2, TRPV1, TSPO, TSPYL5, TUSC3, TXNDC8, UBC, UBE2B, UBE2V2, UCHL5, UCN, UGT1A1, UQCRC1, USP37, UTP15, VPS35, WAS, WIPF3, YWHAH, ZBTB7B, ZNF609, ZNF830
Column: bt-30-1-98-supple2.xlsx-GO_BP-Unnamed_411

Genes (328): ACAT1, ACIN1, ADAMTS4, ADIPOR2, AKR1B1, ALOX12B, ALOX15, ANG, ANXA2, ANXA3, APOBEC1, AQP3, ARB2A, ARF1, ARFGAP2, ARFGAP3, ARHGAP17, ARHGAP8, ARHGEF2, ARRDC3, ASB2, ATAD3A, ATP13A2, ATP1A1, ATP5PF, ATP6V1D, ATRNL1, AURKB, BCL10, BCR, BDNF, BIRC3, BRINP3, BST2, BTK, C5, CACNA1G, CALM2, CALML5, CARD8, CASP3, CASS4, CAT, CAV1, CBLC, CCL21, CCNA2, CCT3, CCT6A, CD46, CD81, CDC50A, CHMP4A, CILP, CLASP1, CLRN1, CNOT12, COBL, COQ3, CUL4A, CUL4B, CXCR4, CYFIP2, DAZ2, DENND4C, DOCK5, DOCK8, EDRF1, EEF2K, EIF2A, ERN1, FADD, FADS3, FASTKD2, FBXL3, FBXL8, FBXO8, FKBP8, FLT3, FOS, FOXF2, FOXH1, FOXL1, FSTL4, FXYD4, GAB2, GABRD, GAL, GAS6, GBA1, GCC2, GCDH, GCLC, GEMIN7, GIGYF2, GINS2, GLI1, GNL3L, GPAM, GPC3, GRIP1, GRM1, H2BC1, HCK, HGF, HK1, HNRNPA2B1, HOXB2, HOXC11, HOXD13, HRG, HSP90AB1, ICAM1, ICOS, IDH3G, IFI27, IFNA16, IFNG, IGBP1, IGF1, IL1A, IL1B, IL21R, IL23A, IL6, IL6ST, INPP5K, IRAK4, ITCH, ITGB1, ITGB2, ITGB3, KCNAB2, KCNIP3, KCNN4, KCNQ1, KIT, KL, KLF10, KLF15, KRT19, KRTAP9-2, LAMP1, LAMTOR4, LEMD2, LGALS3BP, LGR5, LIG4, LIMK1, LMO1, LMTK2, LOXL1, LRP5, LRP8, LST1, MAK, MAPK1, MCOLN2, MKKS, MLLT6, MOSPD3, MSX2, MT-CO1, MTNR1A, MX2, MYADM, NCOA6, NDE1, NDFIP2, NDRG2, NEDD8, NFKB1, NHLRC1, NKX3-2, NOD2, NOG, NOTCH1, NPM1, NPPA, NR6A1, NRCAM, NRP1, NSD2, NT5C2, NTRK3, OPN1MW, OPRM1, OR2A25, OR51E2, OR5AC2, OR6C2, OR8U8, OR8U9, OXA1L, P2RX3, P2RX5, PAFAH1B1, PAX6, PCGF1, PDE3A, PDGFRA, PDGFRB, PDYN, PECAM1, PIK3R1, PINK1, PITPNA, PKD1, PLAUR, PLEK2, PML, PPARD, PPP1CB, PRAMEF4, PREPL, PRG2, PRKAA2, PRKACA, PRKACG, PRKCB, PROX1, PSAP, PSEN1, PSMD10, PSMD4, PSME1, PSPN, PTGER3, PTPN6, RAB17, RAB18, RAB33A, RASAL1, RBP4, RFK, RFX3, RGN, RHAG, RHOD, RNF207, RNF5, RNF6, ROCK2, RPF2, RPL13, RPL26L1, RPLP1, RYR2, S100B, SAG, SAMD4A, SBK2, SCARB2, SCN3A, SELENOK, SELENOW, SELP, SEMA5A, SEMA7A, SERINC4, SERPINF2, SFPQ, SFRP2, SH3BP4, SHC1, SHC4, SHOX2, SIPA1, SIPA1L3, SKIL, SLC24A1, SLC24A2, SLC25A30, SLC25A32, SLC6A8, SLC7A11, SLC8B1, SLC9A8, SMARCD3, SMPD1, SNCA, SNX4, SOX9, SPATA20, SPDYA, SPTAN1, SPTLC3, SRBD1, SRC, SRGAP2C, SULT1A2, SUMO1, SVIL, SWAP70, TBXT, TG, TMBIM6, TMCC1, TMEM161A, TMEM165, TNF, TNFRSF10B, TNFRSF14, TNFRSF1B, TNFSF4, TNR, TOP3A, TREM2, TRIM33, TRPC6, TRPM5, TUBB8, TYRO3, UBE2B, UMODL1, UQCRC2, UVRAG, VANGL2, VASH1, VASP, VEGFA, VPS28, WDR35, WFS1, ZBTB38, ZBTB48, ZC3H12A, ZNRF1
Column: bt-30-1-98-supple2.xlsx-GO_BP-Unnamed_412

Genes (329): ABL2, ACD, ADA2, ADAMTS2, ADAMTS3, ADGRL3, ADIPOQ, AGPAT5, AIRE, ALDOC, ALX1, ANAPC4, ARHGAP9, ARHGEF26, ASAP1, ASIC2, ATG14, ATP1A2, ATRX, B2M, BCL2L13, BLMH, BMP2, BTRC, C19orf12, C2CD2L, C5AR1, CALM1, CALM3, CASP3, CATSPER3, CATSPER4, CAV3, CCL24, CCNA1, CCR2, CCT5, CDC50A, CEP164, CEP192, CHD7, CHRNA6, CKAP2, CLEC11A, CLIC6, CNOT1, CNOT3, CNOT6L, CTDSPL2, CUL4A, CXCL8, CYP4F2, DNAAF19, DNAJA1, EIF4ENIF1, EIF6, ERAP1, EZR, FAM162A, FAM3A, FAM89B, FBL, FBXL20, FBXO40, FBXO6, FKTN, FMR1, FOSB, FOXD2, FOXE3, FRK, FSCN2, FZD5, G6PD, GABRB1, GABRE, GCLM, GEMIN6, GHRL, GLI2, GPR65, H2BC1, HACD4, HAVCR2, HCLS1, HDAC2, HERC5, HEYL, HHATL, HLA-A, HLCS, HMSD, HNRNPU, HOOK3, HOXB3, HOXD13, HRC, HSD17B13, HSPB8, HSPD1, ID1, IFNA17, IFNW1, IFT172, IGF1R, IL12A, IL1B, IL1R1, IL22, IL27, IL33, ILK, ITGB4, ITPKB, ITPR1, KCNE4, KCNK18, KDM6A, KIF20B, KIF26B, KIF5A, KIT, KMT5C, KNL1, KRTAP9-3, LAMP2, LAPTM4B, LARGE1, LATS2, LCE6A, LEF1, LGI1, LHX4, LMO2, LMX1A, LOXL2, LRP6, LRRC61, LRRFIP1, LTA, MAP2, MAP2K4, MAPK1, MAPK11, MARVELD3, MEF2C, MINK1, MIXL1, MNX1, MRGBP, MT-CO2, MUL1, MYBL1, MYBPC3, MYCBP2, MYO18A, NANOS2, NDC1, NELL1, NGF, NHERF1, NLGN3, NLGN4X, NMNAT3, NPLOC4, NPY5R, NRG1, NSRP1, NT5E, NTF3, NUP88, OPN1MW, OR11H1, OR13J1, OR6C4, OR8U9, OR9G9, ORM1, OSM, OTP, P2RX4, P2RX7, P2RY12, PALM3, PARD3, PDE4DIP, PDGFRB, PDPK1, PF4, PGF, PHPT1, PICALM, PIK3R2, PINK1, PKD2, PLA2G6, PLA2R1, PLAT, PLCG1, PLCL2, PLSCR1, PMPCB, PMS1, PNP, PPARD, PPARG, PPP1R15B, PPP6R1, PRAMEF4, PRKACB, PRKAG2, PRKCD, PRKCG, PRMT1, PSMD5, PSME2, PTAFR, PTPN2, PTPN5, PTPRC, PTPRR, PYGO1, QNG1, RAB1A, RAB28, RAP1GAP2, RBM23, RHOA, RHOC, RIOK3, RIPK2, RNF144A, RNF148, RNF6, RORA, RPL15, RPLP2, RRM1, RSL24D1, RYR3, S100A7, S100A8, SALL4, SCN1B, SCN4A, SEC61A1, SEMA3B, SEMA3G, SERPINB3, SERPINE2, SESN1, SETD2, SHC1, SHH, SHPK, SIRT1, SKP1, SLC25A19, SLC35C1, SLC39A3, SLC7A5, SLC8A2, SMO, SMOC2, SNAI1, SNAP23, SNX2, SOCS2, SOX11, SPDL1, SPIN2B, SPRN, SPTB, SRD5A1, SRSF1, STAP1, STARD13, STIL, SULT1A1, SYCP1, SZT2, TAB2, TAC1, TAF9B, TAL1, TANC1, TBC1D2B, TBK1, TFAP2B, TGFB1, TGFB2, TIGAR, TIMP1, TLR10, TMIGD3, TMSB10, TNFRSF10A, TNFSF11, TOP2B, TP53, TPR, TRAF6, TRIM32, TRPM1, TRPM2, TRPM3, TSG101, TYROBP, UBQLN1, UCN, UFD1, UGT2A3, UIMC1, ULK1, ULK4, UNC13A, UNC79, UQCRFS1, VASP, VAV1, VCP, WNT10B, WNT3A, WRN, YTHDC2, YTHDF3, ZC3H8, ZNF292, ZNF706
Column: bt-30-1-98-supple2.xlsx-GO_BP-Unnamed_413

Genes (320): ACAT1, ACER2, ACER3, ACTN4, ACVR1, ACVR2A, ADAMTS2, ANXA4, APBA1, APOD, AQP5, ARG1, ARHGAP35, ARHGEF2, ARNT, ASIC2, ATP1A3, ATP1A4, ATP6V1A, ATP7A, AVL9, BAX, BCAS3, BHLHE40, BLTP1, BMP2, BMP4, BRAT1, BRCA1, BRD7, BRINP3, BTC, C15orf62, C5AR1, CA2, CACNA2D2, CADM1, CALM1, CALR, CALY, CARD9, CASP1, CASP8, CAST, CATSPERD, CCNB1, CCNF, CD2, CDHR1, CEACAM1, CERKL, CFAP20, CFLAR, CFP, CHMP1A, CKAP2, CPAP, CREB3L1, CRNN, CUL3, CUX2, CXCR2, CYB5R5, DALRD3, DEFA1B, DEFB114, DKK1, DNAJB1, DNAJB11, DOC2B, DOP1A, EFR3B, ENC1, ESR1, EZR, FADD, FAIM2, FASLG, FBXO2, FBXO21, FBXO5, FIGN, FLT3LG, FN1, FOXE1, FOXG1, FOXJ1, FSCN1, FXN, GABRG1, GATA1, GCC2, GCG, GCH1, GCNT2, GFAP, GLI2, GLI3, HAT1, HAUS4, HEG1, HELLS, HEPHL1, HES1, HES5, HEY1, HFE, HHEX, HLA-B, HMGB1, HOXB4, HPN, HRH2, HS6ST1, HSD17B12, HSPA1A, ID3, IFIT2, IFNA21, IGF1, IL12B, IL2, IL27, IL36R, IRF2BP1, ITCH, ITGB8, ITPR2, IWS1, JAK2, JPH1, KCNK17, KCNK4, KIF5B, KLHL1, KMO, KRTAP9-8, LCN2, LDLR, LEPROT, LMOD3, LMX1A, LOX, LOXL2, LOXL3, LPL, LRP1, LRP2, LRRC52, LTA, MACROH2A1, MAP4, MAPK3, MAPKAPK3, MED1, METRN, MICB, MT-CO3, MTCH1, MTDH, MYCL, MYH14, MYO1C, MZB1, NAPA, NCS1, NDRG4, NEDD4L, NFE2L1, NGFR, NLGN1, NOP53, NOTCH4, NOX4, NPEPPS, NPHP4, NPTN, NR1H4, NR4A3, NT5E, NTRK1, NUP107, NUP62, NUP93, NUP98, NXN, OR8S1, OR9G9, ORM1, ORM2, OVOL1, OVOL2, P2RX5, P2RY1, PACSIN1, PAK2, PAK5, PARPBP, PBX1, PDE5A, PDE8A, PDPK1, PENK, PEX10, PF4V1, PFKFB1, PITX1, PKHD1, PLAUR, PLCH1, PLEKHN1, PLPP3, PMAIP1, PPP1R15B, PPP1R37, PPP2CA, PPP6R1, PPT1, PRKACB, PRKACG, PRKAG1, PRKCD, PRKRA, PSMD11, PSMD7, PTCH1, PTEN, PTGS2, PTK7, PTPN6, RAB9A, RAG2, RAP1GAP2, RBFA, RBFOX2, RBPMS2, RBSN, RELN, RGS5, RHOA, RIN2, RND3, RNF115, RNF40, RORA, RORB, RPL17, RPL5, RPS2, RRM2, RTEL1, S100A1, S100A12, S100A8, SCD5, SCN4B, SCT, SDC2, SERP2, SERPINF1, SESN2, SFTPA2, SHC3, SHH, SIAH1, SIX1, SKIL, SLAIN2, SLC37A4, SLC38A1, SLC8A1, SNX9, SOD2, SOX10, SP3, SPART, SPTBN1, SRSF2, STXBP4, SUFU, SULT1A3, SYAP1, SYCE2, SYT17, TBCD, TBX1, TBX20, TFR2, TGFBR2, TH, TIMP4, TLR7, TLR9, TP53BP2, TRH, TRIM15, TRPC5, TSC1, TXN, UBASH3A, UBQLN1, UMPS, UNG, UQCRH, UTP23, VAV1, VAV2, VAX2, VCP, VPS11, VSNL1, WDR83, WNK1, WT1, XCL1, XIAP, XRCC6, ZC3H3, ZCCHC3, ZNF609
Column: bt-30-1-98-supple2.xlsx-GO_BP-Unnamed_414

Genes (321): ACKR1, ACSM3, ADGRB1, AGRN, AJUBA, ALDH1A2, ALK, ALMS1, ALOX15B, APOA1, APOE, AQP1, ARAP3, ARG1, ARHGEF10L, ASF1B, ATG10, ATP12A, ATP2C1, ATP6V0A2, ATP6V1B1, BAG4, BBS4, BCL2L12, BDH2, BIN1, BIRC7, BMP4, BMX, C1QTNF8, CBX6, CCK, CCL1, CCND2, CCR2, CD320, CD44, CELSR1, CEP131, CHMP1B, CHRFAM7A, CLDN20, CNIH2, CPAP, CPSF7, CRPPA, CTDSP1, CUL1, CXCL12, DARS2, DAZ4, DOC2A, DUOX1, EDEM1, ELOVL7, EPPK1, FARSA, FBXL6, FBXO31, FBXO4, FBXO48, FLNA, FMR1, FOXP3, GABRG2, GATA2, GCH1, GCSAM, GEM, GFI1, GHSR, GLI3, GLIPR1L1, GPCPD1, GRAP2, GRM4, GZMB, HAND1, HAUS5, HES1, HGS, HIC1, HLA-C, HMGB2, HOXB5, HPCA, HRG, HSF1, HSPA14, HSPA1B, HTR1B, ID1, IFIT1, IFNAR1, IGF1, IGF2, IGF2R, IL12RB1, IL17RA, IL18R1, IL22RA1, IL36RN, IL4, IL6, INHBA, INPP5F, ITPK1, ITPR3, JAK2, JUN, KANSL3, KCNH6, KCNK10, KDM1A, KEAP1, KIF5C, KLK6, KRAS, KRTAP17-1, LATS2, LEP, LGALS3, LIN7A, LMNA, LPO, LRP1, LRP2, LRP5, LTBP3, LTBP4, LTF, LY96, MAD1L1, MAPRE1, MAPT, MBD3L1, MIER1, MLH1, MMD2, MPV17L, MSRB1, MT-CYB, MT1HL1, MTCH2, MUL1, MYO1E, MYO5A, MYT1L, NAF1, NALF1, NCKAP1L, NEURL1B, NFE2L2, NFKBID, NHLH2, NIFK, NIPBL, NKD2, NLGN2, NOG, NOS1, NOX4, NR1H2, NTF3, NTRK2, NUP88, OR13C2, OR1C1, OR4K15, OR6S1, ORAI2, ORM2, OSM, P2RX2, P2RX7, P2RY2, PANX1, PDCD4, PDCD5, PDGFB, PDXK, PENK, PEX12, PF4, PFKL, PGAM1, PGLYRP1, PHF19, PHGDH, PHOX2A, PI4K2A, PIAS1, PIK3CA, PINK1, PITX2, PLA2G12A, PLA2G6, PLCB1, PLCG1, PLXNA1, PML, POLDIP3, PPAT, PPIA, PPM1D, PPP2R1A, PRDX1, PRKACG, PRKAR1A, PRKCE, PRKCI, PRKN, PRNP, PRXL2A, PSEN1, PSMD10, PSMD12, PTN, PTPN11, RAPGEF6, RGPD3, RGPD4, RNF207, ROCK2, RORC, ROS1, RPL11, RPL18, RPS3, RPS6KA5, RTN4, S100A13, S100A14, S100A9, S1PR2, S1PR4, SAMD4A, SBF1, SCN5A, SDCBP, SEC31A, SERPINA1, SERPINF2, SETX, SH2D4A, SH3KBP1, SHC1, SHISA7, SHOX2, SIAH2, SIX3, SLC26A6, SLC39A3, SLC6A1, SLC7A8, SLC8A3, SLIT2, SLX1A, SMAD1, SOCS1, SOCS3, SORL1, SOX11, SPA17, SPAG1, SPARC, SPIN2B, SPTBN2, SRSF3, SRSF6, SSTR1, STC2, STXBP6, SULT1C2, SULT6B1, SUMO4, SYT10, TAB2, TACC1, TACSTD2, TAS2R3, TBC1D7, TBK1, TBX15, TBX18, TBX21, TEK, TG, TH, THOC3, TIPIN, TLR2, TLR8, TLX2, TM7SF2, TNFRSF18, TNRC6B, TP73, TRAM2, TRIM35, TSC2, TWIST1, TXK, UBE2K, USP1, USP33, USP47, VAMP8, VCAM1, VCP, VEGFA, VTN, VWA2, WEE1, WNT1, WWOX, XPO7, XRCC1, YTHDF2, ZC3H12A, ZDHHC17
Column: bt-30-1-98-supple2.xlsx-GO_BP-Unnamed_415

Genes (321): ACP4, ACTL6A, ACVR1B, ADIPOR1, ADTRP, AEN, AIMP1, AKR1C3, AKR7A2, ALK, ALOX12, ALS2, ANKRD6, ANXA1, APLN, APOC2, AQP6, AREL1, ARHGAP29, ATP13A2, ATP1A4, ATP6V1B2, BAD, BAG3, BCL10, BCOR, BCR, BMP5, BOK, BRD7, BRK1, CALM2, CAMK2D, CAND1, CAND2, CAPZA3, CARD11, CATSPERD, CBL, CCDC8, CCKAR, CCL2, CCND3, CCR2, CD47, CHORDC1, CLASP2, CLDN11, COX8C, CSGALNACT2, CSRP3, CXCL12, CXCR4, DEFB114, DHX16, DPYSL5, DUSP21, DYNLL1, EIF2AK4, ETNK1, FANK1, FBXL5, FKBP4, FKBP6, FOXL2, FOXM1, FOXO3, FTH1, GABPA, GABRG3, GALR2, GAREM1, GATA2, GATA3, GDF1, GDF15, GFI1, GGT1, GHRL, GMEB2, GNAS, GNG2, GPER1, GRM5, H1-5, HDAC10, HEATR5B, HECW1, HES1, HFE, HIBCH, HIVEP1, HLA-DMB, HMGB1, HMGB3, HNRNPA3, HOXA2, HOXB7, HRAS, HSD17B4, HSPA9, HTR1B, HTR2A, ID2, IDE, IFIT3, IFNAR2, IFT80, IGF1R, IGF2, IGF2R, IGFBP2, IL10, IL13, IL17RB, IL20RA, IL36R, IL4R, IL6R, INAVA, INKA1, ISCU, ITSN1, JAK1, JAK2, JAK3, KARS1, KCNH7, KRAS, LAMA2, LEPR, LEPROT, LGALS3BP, LRP1, LRP3, LRP4, LTA, LTA4H, LTF, LTK, MAP1S, MAPK8IP3, MAPRE3, MARK4, MASTL, MBD3, MECP2, MIXL1, MON2, MRM1, MRPS18A, MT-ND4, MT3, MTDH, MTOR, MUC21, MUL1, MYO7A, MYOZ2, NDNF, NEDD4L, NHLRC3, NLRP12, NMNAT2, NMUR2, NODAL, NOS2, NOS3, NPTXR, NRG1, NTN1, NTRK3, NUP210L, NUP98, NUPR1, OAS3, OBSL1, OR1A2, OR1L6, OR8J3, OSM, OXCT1, OXR1, P2RY1, P2RY4, PAK1, PANK2, PANX1, PAX6, PCDH17, PDCD1, PDE2A, PEX13, PF4V1, PFN1, PFN2, PGAM1, PGAM2, PGF, PHLPP1, PIAS1, PIK3CD, PINX1, PIP5K1A, PITX3, PKD1L3, PLCG2, PLEKHG5, PLK1, PLXNA2, PLXND1, POLM, PPP1R12A, PPP1R15A, PPP1R9B, PPP3CA, PRAMEF4, PRKAR1A, PRKAR1B, PRKCZ, PROX1, PSEN1, PSMD13, PSMD8, PTCH1, PTGS2, PTK2, RAB14, RALA, RANBP3, RANGRF, RARRES2, RBM15, RHOA, RHOU, RICTOR, RIMS1, RIMS2, RPE, RPL18A, RPS3A, RPS6KB1, RPS7, RPTOR, RSL24D1, S100A11, SAA1, SCD, SCN1A, SCN7A, SETX, SGCA, SIGLEC7, SKI, SLA2, SLC27A1, SLC39A2, SLC41A1, SLC4A2, SLC6A3, SLC9A1, SLCO5A1, SMAD6, SMO, SMURF1, SNX4, SOCS3, SOS1, SPINK1, SPINT1, SPIRE2, SRC, SREBF1, SSTR2, SULT2B1, SUN2, SYT3, TAL1, TAS2R4, TBX3, TENT4B, TESK1, TLR4, TMEM216, TNF, TNN, TREM2, TRIM32, TRPM4, TRPV5, TSC2, TSPO, TSPOAP1, TULP3, TYRO3, TYROBP, UBE2J1, UCHL1, UMOD, UNC5CL, UQCC2, USF1, USP6NL, UVRAG, VEGFA, VGF, VIL1, WBP2, WDTC1, WHRN, WNK1, WNT2, WNT5A, XIAP, XPO1, XRCC5, YEATS2, YOD1, ZBTB7B, ZMYM1, ZP4
Column: bt-30-1-98-supple2.xlsx-GO_BP-Unnamed_416

Genes (321): ABCG1, ABL1, ABL2, ACADS, ACAT1, ACOD1, ACTR10, ADIPOQ, AFF3, AKR1C3, ALOX12, ALOX12B, ANXA1, APBB1, APLN, AQP8, AREG, ARHGAP18, ARHGAP19, ARNT, ATP1B1, ATP6V0C, ATP6V0D2, ATP6V1G1, AURKAIP1, B2M, BAK1, BCAT1, BCL2, BCL6B, BDKRB2, BECN1, BMAL1, BMP4, BUB1, CALCOCO1, CALHM1, CALM2, CAV1, CCKBR, CCL28, CCL3, CCNE1, CCNJL, CEMIP, CFAP44, CFHR1, CFP, CHD8, CLEC4E, CNOT4, COMMD3, CPSF4L, CRTC1, CUL3, CUL4A, CUL5, CUL9, CXCL8, CYP26B1, CYP4F3, DCUN1D4, DEPTOR, DNLZ, DOCK5, DSCAML1, EVPLL, EZR, FBXL4, FBXO31, FBXW5, FER, FIBIN, FLT4, FOLR1, FOXO3, FPR2, FRZB, FSCN2, FYN, GABRP, GATA3, GBA1, GCLC, GDF2, GGT1, GGT5, GM2A, GNAT3, GOLGA4, GOSR2, GPR55, GPSM3, GRM5, GSK3A, GTPBP3, HAND2, HAS2, HAVCR2, HBP1, HCK, HIP1, HLA-DPA1, HMGB1, HMGB2, HMGN1, HOXB9, HSP90AB1, HSPB1, HTR2A, HTR2B, HYAL2, IFNA1, IFNB1, IGF2, IGFBP1, IGFBP5, IHO1, IL15, IL18, IL18R1, IL23A, IL33R, IL6, INPP5K, INPPL1, IRAK4, IRS2, ITGB1BP1, JUN, JUP, KANK1, KDM4D, KHDC4, KIRREL1, KLF10, KLF4, KSR1, LAMA3, LARS1, LDHC, LGALS9, LHPP, LRP1, LRP2, LRP4, LRP5, LTK, LYPD3, MAPRE3, MEF2C, MEX3D, MFN2, MINK1, MRPS10, MTNR1B, MTSS1, MYO9A, NCF1, NCK2, NCOA6, NDRG4, NECAB2, NEDD4, NETO2, NFASC, NHLH2, NLGN3, NLGN4X, NME8, NMNAT1, NOL10, NOS3, NOTCH1, NR0B2, NR4A3, NSFL1C, NSUN6, NTN1, NUCB2, OFD1, OR2F1, OR5C1, OR8J2, OSBP, OTULIN, OXT, P2RX6, P2RX7, P2RY2, P2RY6, PAK1, PAK2, PARD6A, PCIF1, PCM1, PDGFRA, PDXDC1, PEG3, PEX14, PFN2, PGD, PGK1, PGM1, PID1, PIK3CG, PIP4K2B, PIP5K1A, PKD1L3, PLD2, PLP1, PLXNA3, PLXNB1, PLXND1, PMAIP1, PML, PMS2, PPID, PPP1R1B, PPP1R42, PRELP, PRKAR2A, PRKCB, PRKD1, PSMD9, PSME1, PTEN, PTK6, PYCARD, PYM1, RAB21, RAB37, RADX, RARA, RD3, RGS17, RHOA, ROR2, RPL19, RPS27A, RPS4X, RPS6KB1, RRP1B, RUVBL1, S100A12, SALL4, SASH1, SCN1B, SCN8A, SCT, SEC13, SEMA3F, SEMA3G, SERPINE2, SHC1, SIRPG, SIRT2, SLC12A9, SLC2A8, SLC46A2, SLC7A11, SLC9A2, SLITRK6, SMAD7, SMARCA2, SMG1, SMPD3, SNAP25, SPAG8, SPAST, SPDL1, SRC, SREBF2, SRF, SRGAP2C, SRRM4, SSTR3, STIL, SULT2A1, SUN2, TACO1, TARM1, TAS2R16, TCAF1, TCHP, TGFB1, TIAM1, TICAM2, TMIE, TNC, TNFAIP3, TNFRSF13B, TNFRSF4, TNFSF13, TOMM20L, TPH1, TPX2, TRPM8, TWIST1, UBASH3B, UBE2D3, UMODL1, USF2, USP27X, USP46, VASP, VAV1, VCP, VDR, WARS1, WNT1, WNT3, WNT3A, WNT4, WNT7A, XDH, XRCC2, ZBTB7A, ZEB1, ZFP36, ZNF830
Column: bt-30-1-98-supple2.xlsx-GO_BP-Unnamed_417

Genes (310): ACD, ACOX1, ACVR2A, ADGRB3, AGFG1, AIM2, AKAP12, ALKBH3, ANXA2, ANXA5, AP1AR, APAF1, APBB1, APBB2, APOD, ARHGEF5, ARID5B, ASF1B, ATG13, ATOH1, ATP1B2, ATP5IF1, ATP6V1C1, ATP6V1C2, AXL, B4GALT2, BAMBI, BAX, BCAR1, BCAS3, BIN3, BIRC5, BMAL1, BMP2, BMP6, BNIP3L, BOLL, BRAF, BST1, BTRC, C1QTNF12, CACNA1D, CALM3, CAMTA1, CAPRIN1, CARD10, CARD11, CBARP, CBFA2T3, CBY1, CCDC47, CCL1, CCL3L1, CCSER2, CD180, CDKN2AIP, CHORDC1, CHST12, CLASP1, CLASP2, CLDN18, CRB2, CXCR2, CYCS, CYFIP1, DDR2, DEFB114, DGAT1, DGKI, DNAI1, DOC2B, DYNLT3, EIF3A, ENPP3, EPB41L4B, EQTN, ERO1A, FES, FHOD1, FIBIN, FLNA, FOXD2, FOXO1, FSHB, FTL, FTO, FURIN, FXN, GABRR1, GAL, GATA1, GCDH, GDF3, GFRA4, GHSR, GNA11, GRAMD4, GREM1, GSK3A, HAAO, HCK, HCLS1, HEY2, HLA-DPB1, HMGA1, HMGB2, HSPG2, HTR2B, HUS1, HYAL2, ID3, IFI6, IFNA2, IFT38, IGFBP2, IGFBP3, IGFBP7, IKBKB, IL18, IL23A, IL6ST, IL7R, ILK, INSIG1, IRGM, IST1, ITGB1BP1, JPH1, JUNB, KARS1, KDM1A, KDM6A, KIF2B, KIT, KLF4, KLHL22, KLHL24, KLHL3, KLK4, KMT2E, KRTAP8-1, LAMA2, LAMA4, LEMD3, LEP, LLGL2, LRP6, LTB, LTBP3, LTC4S, LTF, MAD2L1, MAP4K4, MAPKBP1, MBD3, MEFV, MFF, MRPS27, MSH2, MTMR14, MTMR8, MYLK, MYO5A, MYOCD, MYOZ2, NAT10, NBAS, NCF1, NCOA1, NCS1, NEFH, NETO1, NKX2-8, NLGN2, NMI, NMNAT2, NOTCH1, NOX4, NPM1, NRDC, NRXN1, NUP37, OR1K1, OR2B6, OR6F1, OXTR, P2RX7, P2RY4, PAK3, PARD3, PAWR, PCOLCE2, PCSK1, PDGFRB, PER2, PGC, PGK1, PHIP, PIK3C2A, PIN1, PINK1, PKP4, PLA2G2A, PLA2G2D, PLAT, PLSCR1, PLXNB3, PML, PMS1, PODXL2, POLE3, PPP1R16A, PRDM14, PRDM15, PRKACA, PRKAR2B, PRKCD, PSEN1, PSMD10, PSME2, PTGDR, PTGES2, PTK2, PTPRC, RAB3GAP1, RAD17, RAD54B, RARG, RBKS, RBX1, RECQL4, RELA, RO60, RPF1, RPL21, RPS4Y1, RPUSD4, RXRA, S100A13, SARNP, SCN2B, SCN9A, SDCBP, SEC16B, SEMA3G, SEMA4C, SEMA6A, SEMA6D, SERPINA1, SERPINB12, SFN, SH3BP4, SHH, SIAH2, SIGLEC9, SIX1, SLC25A31, SLC25A33, SLC9A3, SMPDL3B, SNU13, SPDYA, SPHK1, SPX, SRC, SRGAP2, SRI, SRPX, SRSF4, SSTR4, STAC2, STAT3, STIMATE, STX5, TAS2R1, TAS2R39, TCF15, TGFB3, TMEM79, TMF1, TNFRSF14, TP53, TPO, TRIM15, TRIM32, TRPV1, TTF2, TXN, UBA52, UBASH3B, UBE2G2, UBE2K, UBE2NL, VANGL2, VAV1, VCAM1, VCL, VIP, VNN1, WAS, WDR70, WNT5A, XBP1, XRCC3, ZBTB1, ZC3H8, ZCCHC9, ZMIZ1, ZMYND10, ZNF91
Column: bt-30-1-98-supple2.xlsx-GO_BP-Unnamed_418

Genes (325): ACADSB, ACKR3, ACR, ACSF2, ACTN3, ADCY10, ADIPOR1, AKAP8L, ALDOB, ALOX15, APOA1, AQP1, ARHGEF6, ATF7IP, ATP1B3, ATP2B4, ATP2C1, ATP5F1B, ATP6V1D, ATP6V1H, ATRX, BACE1, BCL10, BCL11A, BCL3, BLOC1S6, BMAL1, BMP15, BMP2, BMP7, BRAF, BRD7, BSG, C2, CALM3, CAMK2A, CAPN1, CARMIL1, CATSPER3, CBL, CBR3, CCL3, CCL4, CCNF, CCNP, CD14, CD1D, CDC23, CDKL5, CEACAM1, CELSR1, CFHR2, CHD7, CHD8, CHST8, CNFN, CNOT6, COXFA4, CUL7, CXCR1, CYRIB, DYNLT1, EDC3, EED, ELOVL6, EPS8L2, ERC1, FASTKD3, FBXW8, FGA, FIS1, FN1, FOXA1, FOXC1, FOXN1, FOXO1, FOXP2, FUCA1, GABRR2, GATA2, GBP1, GCC2, GCLM, GGT7, GIP, GJC2, GLTPD2, GNA12, GPC1, GPS1, GRAMD4, GREM1, GSAP, GSK3B, H1-1, HAND1, HAPLN4, HLA-DMA, HLA-DQA1, HMGA1, HNRNPC, HOMER3, HOXC4, HOXD9, HSD17B4, HSP90AB1, HTR2C, HTR3B, ID4, IDO1, IFNA4, IFNG, IGFBP3, IGFBP4, IL1A, IL33, INHBA, INSR, JAGN1, JPH1, JUND, JUP, KBTBD13, KCNE2, KCNH4, KCNT2, KDM4C, KLHDC10, KRTAP11-1, LAMA3, LAMA5, LBP, LEP, LFNG, LHX9, LLGL1, LLPH, LPIN2, LRP1, LRP5, LRPAP1, LRRC8B, LTA, LTF, LYN, MACF1, MAG, MAPK1, MBD5, MCOLN2, MDM2, MET, MGARP, MICAL1, MSTN, MTOR, MTUS1, MYO5A, MYOCD, NBN, NCKAP1L, NDRG4, NECTIN2, NENF, NEUROD1, NF1, NLGN3, NOS3, NPAS1, NPLOC4, NPR3, NR5A2, NSD2, NSMAF, NUDCD3, NUPR1, OGFOD1, OPRM1, OR14K1, OR1J4, P2RX1, P2RY6, P4HB, PAEP, PAIP2, PAK1, PAX6, PDPK1, PELI3, PGK2, PHB1, PHLDB1, PICK1, PIGR, PIK3CA, PLA2G1B, PLA2G5, PLCB4, PLXNA2, PLXNA3, PLXND1, PNPT1, POLA1, POU5F1, PPARG, PPM1A, PPP1R9B, PRKAA1, PRKCE, PRKN, PSEN1, PSME4, PTEN, PTGIS, PTN, PXK, PXN, RAD21, RBBP6, RBM24, RBM26, RCC2, RECK, RGMA, RIPK2, RIPPLY1, RP1L1, RPL22, RPS5, RTBDN, RUNX1, RXRB, S100P, SCN10A, SCN4B, SEL1L, SELP, SEMA4A, SEMA7A, SERPINB11, SERPINB6, SERPINB9, SGK3, SH3PXD2A, SHMT1, SIGLEC8, SIRT2, SIX4, SKIL, SLC11A1, SLC2A4, SLC40A1, SLC8A1, SLC9A5, SMAD3, SMPD3, SNRPA1, SORL1, SP5, SPDEF, SPTBN4, SRSF5, SSH1, SSH2, SSTR4, SSTR5, STAR, STK11, STRA8, SYDE1, SYNJ1, TALDO1, TAS2R40, TAS2R9, TBC1D9, TBC1D9B, TBX1, TBX20, TCOF1, TGFBR1, TIPE3, TLR9, TM9SF4, TNC, TNF, TNFRSF11A, TNFRSF12A, TNRC6B, TRIM33, TRIM46, TRIM68, TRPC1, TSC1, TTLL1, TWF1, UBB, UBE2D3, UBE2G2, UBE2L3, ULK1, USP17L2, USP47, USP50, USP7, UTP4, VANGL2, VASP, VAV2, VEGFA, WAS, WFS1, WIPF1, WNK1, WNT3A, WNT6, WRAP53, WWC1, XPO7, XRCC6, ZAP70, ZC3H8, ZFYVE19, ZNF207, ZNF609, ZP3
Column: bt-30-1-98-supple2.xlsx-GO_BP-Unnamed_419

Genes (318): ABCC8, ABRAXAS2, ACAD8, ACAT2, ACVRL1, ADAMTSL2, ADAMTSL4, ADNP, ADTRP, AHI1, AKR1B1, ALOX12, ALPL, ANKRD1, ANXA2, APOA2, APP, APPL2, AREG, ARHGEF7, ARRB1, ARSB, ATF4, ATP13A5, ATP1A2, ATP2B4, ATP5F1B, ATP6V0A4, ATP6V0C, ATP7A, B4GALNT1, BANK1, BCL11A, BMP4, BMP7, BMPR2, BTBD1, BUD13, CA2, CACNB2, CALM1, CAMK2B, CAPN3, CARMIL1, CASR, CBLB, CCL5, CCN1, CCNG1, CD2, CD36, CDC14B, CDC16, CDK1, CDKL5, CDON, CFH, CHRNA10, CLDN18, CLEC6A, CXCL10, CXCL11, CXCR2, CYCS, CYREN, DAAM2, DCDC1, DHX30, DNAJC3, DNALI1, DPY30, EVA1A, EZR, FA2H, FADD, FAM3A, FAM89B, FBXO22, FBXW8, FEN1, FGB, FIGN, FLT1, FOXA2, FOXN1, FOXP3, FTH1, FUCA2, FURIN, GABRA1, GAD1, GALNT10, GATA3, GCSH, GDF9, GDI1, GGA2, GHSR, GNA15, GORAB, GPM6B, GPRC5B, GPS2, GTF2B, H2AJ, HAP1, HAS2, HDAC9, HES3, HEXB, HGF, HLA-DMB, HLA-DQA2, HMX1, HNRNPD, HOMER1, HOMER2, HOXC10, HOXD10, HSD3B7, HSP90B1, HSPA1L, HYAL1, IFNA5, IFNGR1, IFT22, IGF1, IGFBP2, IGFBP4, IGSF9, IL10, IL17D, IL1B, IL27, IMPDH1, INO80, INPP5D, IP6K2, IPPK, JPH2, JUP, KALRN, KANK1, KAT2A, KCNA5, KCNH3, KDM1A, KDR, KLF5, KRTAP19-1, LAMB1, LEPR, LIME1, LMAN1, LRCH1, LRP2, LRPAP1, LSM10, LTF, LYG2, LYN, MAEL, MAGEF1, MAP4, MAPK6, MBD5, MECP2, MICAL2, MLH3, MMP1, MTOR, NCK2, NDRG4, NDST4, NEDD4, NF2, NIP7, NIPBL, NOG, NOS1, NOTCH1, NPHP1, NSF, NUB1, OBSL1, OR2A5, OR2W3, OR52P1, OR56A5, OSM, P2RX4, P2RY12, PAG1, PAK2, PAM16, PARP6, PBLD, PCSK5, PDPK1, PDX1, PFN1, PGM1, PIK3C2A, PIK3CB, PINK1, PIWIL2, PLA2G1B, PLA2G5, PLCL1, POLB, POMT2, PPARA, PPP1R9A, PPRC1, PRKCB, PSEN2, PSMD11, PSRC1, PTCH1, PTGS2, PTK2, PTPN1, PTPRZ1, RAB29, RAD51C, RASAL1, RBBP8, RBMS3, RC3H2, RGS8, RHOU, RIMS3, RIPK1, ROBO3, ROCK2, RPL23A, RPS6, RPTOR, RSAD2, RUNX3, RXRG, S1PR2, SAP30, SCN5A, SCP2, SELENOK, SEMA3F, SERPINB3, SERPINE1, SETX, SF3A2, SHISA6, SLAMF1, SLAMF8, SLC10A1, SLC25A23, SLC25A5, SLC35D1, SLC35F6, SLC39A14, SLC4A9, SLC6A1, SMG6, SMPD4, SNCA, SNW1, SNX13, SNX19, SOD1, SPINK7, SRCIN1, SREBF1, SRSF6, SSH1, SSPN, STAC3, STAT1, SUCLG2, SUMO1, SYK, SYNGAP1, TAS2R41, TAS2R8, TBX2, TEAD3, TEAD4, TIAM2, TMOD1, TNFRSF21, TNFRSF8, TNIK, TNRC6C, TPO, TPX2, TRAM2, TRIM21, TRIM35, TSC2, TSHZ3, TSNAXIP1, TTPA, UBC, UBE2L3, UQCC1, VAX2, VCL, VEGFB, VHLL, VIL1, VPS35, WEE2, WIPF1, WNT1, WNT3A, WNT5A, WNT7A, WRN, ZFP36L1
Column: bt-30-1-98-supple2.xlsx-GO_BP-Unnamed_420

Genes (313): ABL1, ADAM9, ADGRG1, AGO1, AIM2, ALMS1, ALOX15B, ANKRD1, ANO3, ANXA8, AP3D1, APIP, APLP2, APOA4, APP, AREG, ARNT, ARRB1, ASAP3, ASIC2, ATOH8, ATOX1, ATP6V0A4, ATP6V1E1, AUNIP, AVPR1A, BAG4, BAIAP3, BBS2, BBS4, BCCIP, BCL9L, BIN2, BIRC6, BMP4, BUB1B, CAMK1D, CAND2, CAPRIN2, CASC3, CATSPERZ, CBFB, CCAR2, CCK, CCL19, CCL7, CCNB1, CCNB3, CCNG2, CD244, CD34, CDC14A, CDKL3, CEACAM1, CEP192, CFHR1, CHORDC1, CLDN1, CPLANE1, CYP7B1, DBF4B, DDIT4, DICER1, DKK1, DNAJB5, DOCK7, DRGX, DYSF, EAF2, EDEM2, ELP1, ERC1, EZR, FBXO10, FERMT1, FGF1, FGF20, FKBP15, FLNA, FLOT2, FNBP1L, FOXA1, FOXA3, FOXO3, FRZB, FXN, FXYD2, GABRA2, GAD2, GDF10, GDI2, GHRL, GNAQ, GPD1L, GPRASP3, GPX1, GSK3A, HAS3, HDAC3, HGF, HHEX, HLA-DQB1, HLA-DRA, HNRNPU, HOMER1, HOXC11, HPRT1, HSPA4, HYAL2, ICAM1, IFNA6, IFNGR2, IFT140, IGF1R, IGFBP5, IGFBP7, IL10, IL17RC, IL18, IL1R1, IMPDH2, INPP5J, IRAK1, IRX3, ISG20L2, ITGA6, ITSN2, KAT8, KBTBD8, KCNB1, KDM2B, KDM3A, KIDINS220, KISS1, KLHL12, KRTAP13-2, KRTAP4-4, LACRT, LAMA4, LAMP1, LHB, LOXL3, LTF, LTK, LTV1, LUM, LY9, MAGEA2B, MAN2A1, MAP10, MAP2K1, MAP3K7, MAPK8IP3, MAPRE1, MAX, MDFIC, MED31, MEF2C, METAP1, MIA3, MMP3, MRPL37, MTOR, NAGK, NANOS3, NDUFA9, NF2, NFIB, NFKB2, NIPA2, NIPBL, NKX2-8, NLK, NMNAT1, NMUR2, NNT, NOG, NPHP1, NPPC, NRXN1, NUDT19, NUP54, NUP58, NUP62, OR2M4, OR2T8, OR51G2, OR5T1, P2RX4, P2RX7, PABPN1, PAK3, PAPLN, PAWR, PAX2, PAXIP1, PCDH17, PDGFB, PEG10, PFN2, PHF5A, PHLPP2, PICK1, PIK3CG, PINX1, PLA2G1B, PLA2G2A, PLCB2, PLCG1, PLEKHG2, PLK1, PLSCR5, PNPLA3, POLD1, PPARD, PPP1R10, PPP1R9B, PRKAA2, PRKCA, PRKCD, PRKCH, PRSS2, PSMD12, PTEN, PTPN2, PUM2, QRSL1, RAB3D, RAB44, RAB7A, RAC1, RAD51B, RIOK3, RNASE2, RNF31, RNF40, RPL24, RPS6KA5, RPS6KA6, RPS7, RSAD2, RTN4, SAFB, SAMSN1, SCN10A, SCRIB, SEC16A, SEMA5B, SEMA6A, SERPINB10, SERPINF2, SI, SLC10A2, SLC10A6, SLC25A18, SLC34A1, SLC6A3, SLC7A8, SLCO4C1, SMAD3, SMG1, SMOC2, SND1, SOD1, SOX9, SPOCK2, SPTBN4, SREBF2, SRSF7, ST13, STAR, STK11, STXBP4, SUCLG1, SUFU, SULF1, SYTL4, TAC4, TAOK1, TAS2R43, TAS2R7, TCAF1, TEK, TENT4B, TESC, TGFB1, TGFB3, TMSB4X, TREM2, TRH, TRIM54, TRIM72, TRPC3, TRPC7, TSHR, TTR, UBE2D1, UCN, UQCC3, UQCRB, VDR, VEGFC, VLDLR, VPS36, WNT3, WNT7A, WNT7B, XCL1, XK, XPA, ZBTB16, ZDHHC1, ZEB1
Column: bt-30-1-98-supple2.xlsx-GO_BP-Unnamed_421

Paper: PMC8724844 (part 98 of 138)
